Gene lists read by software from the paper's tables and supplementary files (Rummagene). Names were converted to human gene symbols, whatever the organism studied; row order is not kept.

Genes (6): C2 C9 C3 C5 C7 C4A
Column: pntd.0010863.s004.pdf-0-Circuit
Caption: circuits, as in Fig 6. Horizontal dashed line shows no difference (unity). See also **S3**  Ratio of sector means (spray / buffer) by circuit, as in Fig 7.Values show ensemble summary (reference scenario): median 95% PI (empirical). * denotes spray circuits. See also Fig 7 and S4 Table. AA/HSE: Ae. aegypti adults per house (sampled). AHI: Adult House Index. PrNF: Sample proportion nulliparous females. PC/HSE: Positive containers per house (sampled).(PDF)  Click here for additional data file

Paper: PMC9778528
